Paper: PMC4835085
Source: Rummagene, which extracts columns of genes from supplementary tables. Genes are given as human symbols even where the study used another organism, and not in the table's order.

Column: pone.0153674.s009.txt--Gene_Symbol
Caption: correlated with viral load (0.6 < ρ <—0.6 and FDR < 0.01) (Fig 4, **S5 Table**)  List of DEPS from subset B that were correlated with viral load. cor is Spearman's correlation coefficient (ρ).(TXT)  Click here for additional data file
Genes (143): ACP1 ACP5 ADAMTS1 AKR7A2 AMH ANXA1 AREG ARG1 AURKA B2M C1QBP C3 C5 C9 CA4 CA7 CAMK2B CASP10 CASP3 CCL1 CCL15 CCL18 CCL4L1 CD27 CD55 CFD CHEK1 CHST15 CLEC4M CLU CNTN4 CPNE1 CST3 CST6 CTSA CTSD CTSH CTSV CTSZ CXCL11 DCTN2 DDR1 DDR2 DHH DLL4 DSG1 EEF1B2 EFNA5 ENTPD1 EPS15L1 ERBB4 F3 F7 FASLG FCRL3 FGF16 FGF18 FGFR3 FLT3LG GDI2 GFRA2 GNLY GOT1 GZMB HAVCR2 HIBADH HIPK3 HJV HNRNPAB HSPA8 ICAM1 IDS IGFBP6 IL13 IL13RA1 IL17D IL1R1 IL20 IL34 IL5RA IL6 ING1 KIF23 KIR2DL4 KLK13 KLK5 KLK7 KLK8 KNG1 KPNB1 LDHB LSAMP LY86 LY9 LYZ MAP2K1 MAPK9 MB MBL2 MFGE8 MIA MMP16 NAGK NPPB NXPH1 OLFM4 OSM PA2G4 PDGFB PDXP PGF PI3 PIK3CG PKM POR PPIE PRKCI PRKCZ PTK6 RBM39 REN RGMA RPS27A RPS6KA5 SCGB2A1 SERPINA4 SLPI SOD1 SPINT2 SRC SSRP1 STIP1 STK16 TFF3 TG TNFRSF17 TNFRSF19 TNFRSF25 TPM2 UBE2I UBE2L3 WFIKKN1 WNT7A

Column: pone.0153674.s007.txt--EntrezGeneSymbol
Caption: 5 increased and 18 decreased (log2-fold change ≥ 1 and adjusted p < 0.01) (**S3 Table**)  List of proteins that were differentially expressed between uninfected control and influenza virus-positive patients from subset A.The patient identifiers are those from S1 Table. The numerical values for each patient column are the respective normalized log2 protein levels for each patient for each protein identified in column A and B. Log2 Fold Change (FC), Average (average respective protein level for all patients), t-statistic, p, adjusted p, and B were all calculated with LIMMA.(TXT)  Click here for additional data file
Genes (23): CCL15 CST3 CTSH DDR1 GZMB IDS IGFBP7 IL13RA1 IL1R1 IL34 IL6 KLK5 KLK7 KLK8 MB MFGE8 NAGK PGF PLA2G10 SLPI STIP1 TNFAIP6 TNFRSF17

Column: pone.0153674.s008.txt--EntrezGeneSymbol
Caption: patients compared to uninfected individuals (log2-fold change ≥ 1 and adjusted p < 0.01) (**S4 Table**)  List of proteins that were differentially expressed between uninfected control and influenza virus-positive patients from subset B.Column labels are the same as in S2 Table.(TXT)  Click here for additional data file
Genes (153): ACP1 ACP5 ADAMTS1 AKR7A2 AMH ANXA1 AREG ARG1 AURKA B2M C1QBP C3 C5 C9 CA4 CA7 CAMK2B CASP10 CASP3 CCL1 CCL15 CCL18 CCL4L1 CD163 CD27 CD55 CDH12 CFD CHEK1 CHST15 CLEC4M CLU CNTN4 CPNE1 CST3 CST6 CTSA CTSB CTSD CTSH CTSV CTSZ CXCL11 DCTN2 DDR1 DDR2 DHH DLL4 DSG1 EEF1B2 EFNA5 ENTPD1 EPS15L1 ERBB4 F3 F7 FASLG FCRL3 FGF16 FGF18 FGFR3 FLT3LG GDI2 GFRA2 GNLY GOT1 GZMB HAVCR2 HIBADH HIPK3 HJV HNRNPAB HSPA8 ICAM1 IDS IGFBP6 IGFBP7 IL13 IL13RA1 IL17D IL1R1 IL20 IL34 IL5RA IL6 ING1 KIF23 KIR2DL4 KLK13 KLK5 KLK7 KLK8 KNG1 KPNB1 LDHB LSAMP LY86 LY9 LYZ MAP2K1 MAPK9 MB MBL2 MFGE8 MIA MMP16 MPO NAGK NPPB NXPH1 OLFM4 OSM PA2G4 PDGFB PDXP PGF PI3 PIK3CG PKM PLA2G10 POR PPIE PRKCI PRKCZ PTK6 RAN RBM39 REN RGMA RPS27A RPS6KA5 SCGB2A1 SEMA6A SERPINA4 SLAMF7 SLPI SOD1 SPINT2 SRC SSRP1 STIP1 STK16 TFF3 TG TNFAIP6 TNFRSF17 TNFRSF19 TNFRSF25 TPM2 UBE2I UBE2L3 WFIKKN1 WNT7A
